Paper: PMC11698014
Gene lists read by software from the paper's tables and supplementary files (Rummagene). Names were converted to human gene symbols, whatever the organism studied; row order is not kept.

Column: FSB2-38-e70181-s003.docx-1-Amplicons
Genes (7): C3, C4A, C5, C6, C7, SPTA1, SPTB
